Paper: PMC3471479
Source: Rummagene, which extracts columns of genes from supplementary tables. Genes are given as human symbols even where the study used another organism, and not in the table's order.

Column: 1471-2105-12-488.nxml--No_graph
Caption: of the graph information improved the stability of the feature selection process remarkably. Table **3**  Selected FeaturesFeatureESM1hsa-miR-412INHBACOMPZFHX4SLC6A14hsa-miR-484PI15hsa-miR-556-3phsa-miR-409-3p
Genes (6): COMP ESM1 INHBA PI15 SLC6A14 ZFHX4
